Paper: PMC7985304
Source: Rummagene, which extracts columns of genes from supplementary tables. Genes are given as human symbols even where the study used another organism, and not in the table's order.

Column: 41419_2021_3590_MOESM9_ESM.xlsx-Sheet1-Protein
Caption: the 318 candidates on the basis of their associated input SILAC ratios (Supplementary Table **S2**)  Supplementary Table S2
Genes (317): INCENP, RBBP9, WDR37, TP53I11, WDR43, IGF2BP2, ZNF646, NT5DC2, MFGE8, GSTZ1, TUBG1, ARL2, DHRS1, CBX5, NIPSNAP2, CIZ1, RANGAP1, YRDC, RDH11, CASP6, PBRM1, PDK3, VAT1, MPHOSPH10, UTP14C, GLG1, BYSL, ZBTB12, TMPO, PHF2, MYBBP1A, ZEB2, DTD1, EMC4, SLC25A4, BMS1, EPM2AIP1, PTBP2, PFKM, IMPDH2, DDX17, NIPSNAP1, TMEM165, NAA40, HMGCS1, ZNF777, BUD31, NAXD, RAB5B, RAB34, NOL11, TSHZ3, TECR, SCCPDH, ABAT, VDAC3, CENPV, PPAT, TMEM33, KCTD15, SEC22B, CORO1B, PPP2R5D, SALL2, ALDH6A1, TBL1X, CBR4, TCOF1, KRABD3, TOP1, HEATR1, KDM5C, MACROH2A2, IDH2, HSD17B4, UQCC1, CRYZ, NSRP1, TRIM24, LIN28A, RIF1, CCAR2, DCX, MEX3A, UTP3, PPIC, MEST, DCAF7, ZNF202, ZNF219, CDCA8, RAB22A, HSF2, DPM1, PML, UTF1, HDAC3, RESF1, NAT10, AACS, HPRT1, MSANTD2, IRF2BP1, CAPN2, ORC1, METTL1, TBPL1, PLS3, TMED7, YEATS2, KLC1, TMX2, DNTTIP2, NIPSNAP3A, RPS6KA3, MSANTD4, NSDHL, TUBA4A, THOP1, MTA1, ARMC10, ENPP3, RXRA, MORC3, SLC25A11, TRIM33, CTBP2, IQGAP1, GTF2IRD1, FADS2, LAMA1, SDF2, LSS, DPYSL4, JMJD6, PROX1, PFAS, TET1, PGM2, KDM5A, ADPRH, ECH1, TERF2IP, PUM3, H1-10, MSMO1, LRIF1, HDAC2, ECHS1, IRF2BP2, HNRNPH2, MECOM, ESRRA, NCBP2, EBP, DERL2, AATF, MLF2, MAP2K6, MEIS1, MGST3, PFKL, DPYSL5, HSDL1, ECE2, PTGR3, DERL1, FTH1, ZFHX3, ZKSCAN3, ZNF326, NUP214, KDM5B, COTL1, KCTD1, CDK6, PSIP1, CNOT7, RANBP2, DCK, JARID2, ECI1, ZNF518B, RAB10, TUBA1A, ETFDH, SERPINB6, HMG20B, NOLC1, ALDH5A1, FTL, C14orf93, DNMT3B, SKIL, RXRB, PRKAR2A, CYP51A1, GALNT2, USP3, HSD17B10, PAPSS1, GON4L, PIGT, ZBTB33, HP1BP3, MYO1B, NAA25, FOXP1, AKT1, PRKACB, ACO1, ACSL3, GATAD2B, BAZ1A, ETHE1, SLC25A12, DGUOK, SALL4, TDG, ZNF397, PDP2, ZSCAN10, SLC25A20, HNRNPLL, NAXE, TMED9, RREB1, UTP20, FTSJ3, MSI2, SAP130, HACD3, PEG10, MLEC, ZBTB2, TMED4, ZKSCAN1, INA, MARCHF5, CTBP1, ALG2, KDELR1, SUPT7L, BCL11B, TSR1, KRR1, ANAPC4, ETV6, DNAJC9, TMED10, FOXP4, SPCS2, EIF4A2, ZMYM1, DECR1, ZBTB21, SLC35F2, TET3, CYB5R3, BCORL1, ZNF827, SLC16A3, ZEB1, EZR, PWWP3B, TRPS1, FHL1, EMC3, DDX10, RIOX2, TFAP2B, PDXK, ZNF423, NR2F1, PRDM2, ZNF521, CBFB, SLC2A1, DPYSL3, SCD, SLC3A2, TUBB3, IMPDH1, ATRX, PROSER1, MAGED1, L2HGDH, NXN, GSK3B, HSPBAP1, RRP1B, ZBTB5, ADK, GTF2I, ZBTB37, ZNF608, ZMYM4, ACY1, ABCD3, ASS1, SMARCC2, SPINDOC, BUD13, RALA, ATIC, MT-CO2, HSD17B7, NOP58, CTNNB1, ATG4B, NRIP1, QTRT2, ZNF609, KDELR2, ZFHX4, BCL11A, PDCD11
